Paper: PMC11252261
Gene lists read by software from the paper's tables and supplementary files (Rummagene). Names were converted to human gene symbols, whatever the organism studied; row order is not kept.

Column: 41467_2024_50313_MOESM1_ESM.pdf-3-Target
Genes (16): CCR7 CD4 CD80 CD86 CLEC4C CTLA4 IL10 IL13 IL2 IL3RA IL4 IL5 IL7R TNF TNFRSF18 TNFRSF1B

Column: 41467_2024_50313_MOESM8_ESM.xlsx-Fig3HI-ID
Genes (7): F10 F2 F3 F5 F7 F8 F9
